Paper: PMC6181382
Gene lists read by software from the paper's tables and supplementary files (Rummagene). Names were converted to human gene symbols, whatever the organism studied; row order is not kept.

Column: pone.0205464.s007.docx-1-Gene_Symbol
Caption: Life Technologies, Grand Island, NY. 250nM of universal reverse primer and miRNA specific primers (**S1A Table**)  Primer sequences.(A) Primer sequences for qRT-PCR validation of miRNA. (B) Primer sequences for qRT-PCR validation of mRNA.(DOCX)  Click here for additional data file
Genes (25): ADAMDEC1, ADAMTS1, ATF3, CCL21, DUSP1, EGR1, EGR3, EIF1AX, FDCSP, FOS, FOSB, GADD45B, HLA-DRB1, IGSF6, IRF8, JUN, JUNB, MMP9, PXN, RASD1, RGS13, SOCS3, TIMD4, TIMP2, ZFP36

Column: pone.0205464.s010.docx-0-Gene_Symbol
Caption: qRT-PCR and a 100 percent concordance was found in the direction of expression difference (**S4 Table**)  Validation of mRNA array results by qRT-PCR.The qRT-PCR data has been normalized to the expression of housekeeping gene EIF1AX. Student’s t-test was performed, p<0.05 is considered as significant (in bold).(DOCX)  Click here for additional data file
Genes (24): ADAMDEC1, ADAMTS1, ATF3, CCL21, DUSP1, EGR1, EGR3, FDCSP, FOS, FOSB, GADD45B, HLA-DRB1, IGSF6, IRF8, JUN, JUNB, MMP9, PXN, RASD1, RGS13, SOCS3, TIMD4, TIMP2, ZFP36
